Paper: PMC9968812
Source: Rummagene, which extracts columns of genes from supplementary tables. Genes are given as human symbols even where the study used another organism, and not in the table's order.

Column: fimmu-14-1100869.nxml--Name
Caption: CXCR2, CXCR3, and CXCR4 demonstrated preventive and/or therapeutic effects in distinct animal models ( **Table 5**)  The therapeutic effect of chemokine-targeted agents in RA modelsCCL2CCL3CCL5Met-RANTES reduced arthritic score and macrophage infiltration into STs in AIA ratRecombinant CCL5 mutant (44AANA47) protein did not affect arthritic score in AIA ratAnti-CCL5 antibody reduced arthritic score in AIA ratCCL24CXCL5CXCL8CXCL9CXCL10CXCL16CX3CL1CCR1CCR2Anti-CCR2 antibody (MC) reduced arthritic score and monocyte population in blood in CIA miceCCR2 antagonist (MK0812) did not affect arthritic score in CAIA miceCCR4CCR5CCR5 antagonist (SCH-X) reduced arthritic score,but did not affect biomarkers expression in CIA monkeyCCR5 antagonist (MCC22) did not affect arthritic score in K/B.g7 arthritic miceCCR9CXCR1/ CXCR2CXCR1/CXCR2 inhibitor (DF 2162) reduced arthritic score, cytokine production and neutrophil influx in AIA ratCXCR3CXCR3 antagonist (AMG487) reduced arthritic score and modulated Th17/Treg cell balance in CIA miceCXCR3 antagonist (SCH 546738) reduced arthritic score in CIA miceCXCR3 antagonist (JN-2) reduced arthritic score and cytokine production in CIA miceCXCR4
Genes (45): CCL1, CCL11, CCL13, CCL14, CCL15, CCL16, CCL17, CCL18, CCL19, CCL2, CCL20, CCL21, CCL22, CCL23, CCL24, CCL25, CCL26, CCL27, CCL28, CCL3, CCL3L1, CCL4, CCL4L1, CCL5, CCL7, CCL8, CXCL1, CXCL10, CXCL11, CXCL12, CXCL13, CXCL14, CXCL16, CXCL17, CXCL2, CXCL3, CXCL5, CXCL6, CXCL8, CXCL9, PF4, PF4V1, PPBP, XCL1, XCL2

Column: fimmu-14-1100869.nxml--Target
Genes (16): CCL2, CCL24, CCL3, CCL5, CCR1, CCR2, CCR4, CCR5, CCR9, CXCL10, CXCL16, CXCL5, CXCL8, CXCL9, CXCR3, CXCR4
